Paper: PMC9969317
Source: Rummagene, which extracts columns of genes from supplementary tables. Genes are given as human symbols even where the study used another organism, and not in the table's order.

Column: main.nxml--Group
Caption: ACI was calculated from survival rate, relative weight gain, lesion index, and oocyst index (**Table 3**)  Survival rate, relative weight gain, lesion index, and oocyst index of chickens in each groupT1T2T3T4T5T6C1C2C3
Genes (5): C2, C3, CD1A, CD4, SLC25A5
